Paper: PMC7882680
Gene lists read by software from the paper's tables and supplementary files (Rummagene). Names were converted to human gene symbols, whatever the organism studied; row order is not kept.

Column: fphys-12-637629.nxml--Gene_Name
Caption: cytochrome P450 family 24 subfamily A member 1; Christakos et al., 2010 were investigated (**Table 1**)  List of primers used in the current studyGAPDHRUNX2COL1A2SPP1BMP2BGLAPALPPPAR-γFASNFABP4MYOD1MYF5MYOGCYP24A1
Genes (12): BMP2, FABP4, MYOD1, COL1A2, BGLAP, FASN, RUNX2, MYF5, SPP1, CYP24A1, MYOG, GAPDH
